Paper: PMC8627999
Gene lists read by software from the paper's tables and supplementary files (Rummagene). Names were converted to human gene symbols, whatever the organism studied; row order is not kept.

Column: main.nxml--Gen_ID
Caption: dosage amplifications (Figure S1) potentially compensated at the transcript level across the NCI60 panel (**Table 1**)  Candidate genes under dosage compensationRNAMYCZNF217MTSS1SEMA3DTRIM37STAT3KCNH4RAB5CFOXC1BIRC2CUL5ATMMMP12DCUN1D5PGRPDCD10ATP1B2ANKFY1
Genes (18): MMP12, KCNH4, FOXC1, PGR, CUL5, DCUN1D5, ANKFY1, MYC, MTSS1, ATP1B2, RAB5C, TRIM37, BIRC2, ZNF217, ATM, SEMA3D, PDCD10, STAT3
